Paper: PMC5122916
Gene lists read by software from the paper's tables and supplementary files (Rummagene). Names were converted to human gene symbols, whatever the organism studied; row order is not kept.

Column: fphys-07-00558.nxml--Gene
Caption: as well as rhythm-associated and structural heart defects, and several types of cancer. Table **1**  Detailed list of miRNAs predicted to target the different connexin genes, as demonstrated in the associated referenceGJA1GJA3GJA5GJA8GJB1GJB2GJB5
Genes (7): GJA1, GJA3, GJA5, GJA8, GJB1, GJB2, GJB5
